Paper: PMC4820681
Source: Rummagene, which extracts columns of genes from supplementary tables. Genes are given as human symbols even where the study used another organism, and not in the table's order.

Column: onc2015233x7.xlsx-Supplementary_Table_3-Supplementary_Table_3_Transcript_leader_sequences_TLSs_inserted_into_the_luciferase_reporter_construct
Caption: Click here for additional data file
Genes (17): KDR MET HCK YES1 RET MDM2 ERBB2 SHC1 CDK4 MAP2K2 TYRO3 CEBPB ZAP70 SKP2 MAP2K3 CEBPA LCK

Column: onc2015233x9.xlsx-Supplementary_Table_5-Supplementary_Table_5_Single_nucleotide_polymorphisms_in_uAUGs_and_or_surrounding_Kozak_contexts_of_human_tyrosine_kinases
Caption: Click here for additional data file
Genes (20): EPHB6 MET TYK2 ITK LMTK1 CLK1 KDR DDR2 DYRK1A NRP1 BLK NRP2 PTK2 DDR1 HCK ABL2 PEAK1 TTN EPHA3 FGFR2

Column: onc2015233x11.xlsx-Supplementary_Table_7-Supplementary_Table_7_Clinical_associations_of_single_nucleotide_polymorphisms_in_uORFs
Caption: Click here for additional data file
Genes (8): PAH F12 TAGAP ATP7B MKKS PGBD3 NLRP11 PAK6

Column: onc2015233x5.xlsx-Supplementary_Table_1-Supplementary_Table_1_Positions_and_properties_of_uORFs_in_human_TK_transcripts
Caption: Click here for additional data file
Genes (140): PTK2 NTRK2 PTK6 EFNB3 EFEMP1 TESK2 DYRK1B JAK3 NTRK1 TEK EPHA5 DDR1 HCK WIF1 EPHA6 PLK4 TEC LCK STYK1 DDR2 GOLGA5 CCL4 JAK2 TTN CLK2 SRC FYN EPHA2 NRP2 TRIM27 MAP2K7 DYRK2 DYRK1A EPHB3 FRK EPHA10 ROR1 EPHA8 BAZ1B FLT4 MAP2K5 LYN CAMKK2 EPHB1 WEE2 NEK10 MERTK LMTK2 PTK7 FGFRL1 KDR BLK TWF1 EGFR WEE1 AXL FGFR3 DYRK4 TYK2 MAP2K1 LMTK1 NRP1 EPHB2 DSTYK MATK CLK3 TTK PDGFRA MUSK FGFR1 MAP2K6 RET IGF1R OBSCN KIT ITK ERBB2 TYRO3 FES TIE1 SCYL1 MET PRAG1 ZAP70 MAP2K2 LMTK3 PTK2B NTRK3 EPHA4 MST1R FGFR4 IRS1 CSF1R BMX PDGFRB PDGFRL CRKL NEK1 TP53RK TESK1 FLT1 EPHA7 TNK2 ERBB4 ROR2 EFNA3 MAP2K4 IGF2R SRMS ROS1 RYK INSRR JAK1 CSK EPHB6 INSR EPHA3 ABL2 CLK4 SYK LTK FGR ABL1 BTK TNK1 FLT3 CLK1 EPHA1 TXK FGFR2 FER DYRK3 ERBB3 PEAK1 EFNA4 YES1 EPHB4 ALK CRIM1 MAP2K3
